Source: Rummagene, which extracts columns of genes from supplementary tables. Genes are given as human symbols even where the study used another organism, and not in the table's order.

Genes (27): ACSL4 ADSL AKT1 ATF4 ATIC ATM BAX CAD CCL2 CDK4 DDIT3 DHODH FTH1 GAPDH GART GPX4 HMOX1 IMPDH1 KEAP1 NCOA4 NQO1 PFAS PPAT PRPS2 SLC7A11 TCEAL1 UMPS
Column: mmc1.docx-0-Index

Paper: PMC12767872
